Source: Rummagene, which extracts columns of genes from supplementary tables. Genes are given as human symbols even where the study used another organism, and not in the table's order.

Genes (41): TNNI2, ANXA1, FUT6, ENO3, SULT2B1, TGM3, AADAC, ACTC1, MYH2, PYGM, ADH1B, MGLL, RRAGD, ADH7, COX7A1, COX6A2, RRAD, PTGDS, MGST2, RNASE4, GATM, MYH7, LYZ, CES2, GPX3, ALDH3A2, ALDH1A1, SELENBP1, TXN, FUT3, GPD1L, TM7SF2, PGD, ALDH9A1, HPGD, RND3, CYP2C18, TGM1, DNASE1L3, ALOX12, ALDH3A1
Column: IJMM-55-4-05496-Supplementary_Data2.pdf-4-Unnamed_0

Genes (45): CRYM, ALDH2, ST6GALNAC2, FMO2, AGPS, PMEL, CH25H, CBR3, CYP2E1, MSH6, RAB11A, DDX3Y, RAB5A, MAOB, OAS2, HS3ST1, ACOX1, HMGCS2, AMD1, ALDH3B2, SMPDL3A, MCM2, CYP2J2, DIO2, DHRS3, DHCR24, CA3, SMURF2, PDZRN3, AGL, TYRP1, BBOX1, ETFDH, ACADSB, CRY1, ACADM, PLA2G2A, ASAH1, MAOA, EPHX2, GSTA4, OAT, MOXD1, MYCBP2, GANAB
Column: IJMM-55-4-05496-Supplementary_Data2.pdf-5-ADH1A

Genes (45): RAB31, MCM6, CA9, LDHB, GNS, P4HA1, MCM7, B4GALT4, RSAD2, CAD, MICAL2, FEN1, HSP90AB1, PLTP, GNAI1, RHOC, MCM4, ENO2, RPN1, PTDSS1, PPT1, AKR1C3, MTHFD2, FTL, CHPF, FTH1, BIRC2, TOP2A, TGM2, RHOB, GCLC, FKBP9, PLD3, ADA, KIF14, HSPA5, LDHA, GMPS, WARS1, UBE2L6, CHST2, B4GALT2, ODC1, PLOD3, EXT1
Column: IJMM-55-4-05496-Supplementary_Data2.pdf-6-GM2A

Genes (15): LOXL2, SULF1, KYNU, RFC4, UBE2C, MYO10, UBE2S, TXNRD1, CA2, PFN2, RRAS2, LOX, MYO5A, LPCAT1, PLOD2
Column: IJMM-55-4-05496-Supplementary_Data2.pdf-7-AKR1B1

Paper: PMC11819766
